Paper: PMC8284339
Source: Rummagene, which extracts columns of genes from supplementary tables. Genes are given as human symbols even where the study used another organism, and not in the table's order.

Column: fimmu-12-668060.nxml--Gene
Caption: H37Rv, we compared the expression levels of all DEGs from the three infections ( **Table 1**)  H37Rv specific host response gene setFold changeGenes upregulated by H37Rv as compared with M. marinum and HKMTIL23RCCR7IL1R1TNFSF14(e)TNFRSF9TNFRSF18CCL17(a)PPBP(a)IL1R2CCR9(a)CCL7IL24(c)TNFSF9(b)IL10TNFRSF14CXCL2CXCL3CCL24(a)CCL2IL15RACXCR5(a)Genes with intermediate expression: M. marinum H37Rv HKMTCXCL11CCL8CXCL9TNFSF10CXCL10TNFSF13BIL31RA(d)Genes downregulated by H37Rv as compared with M. marinum and HKMTTLR7(a)CCL21
Genes (30): IL1R2, TNFRSF18, TNFRSF9, TNFSF13B, CXCL3, TNFSF10, CCR9, TLR7, IL31RA, IL24, TNFSF9, CCL17, IL15RA, CCR7, IL10, CCL2, CCL24, CCL7, IL23R, CCL8, PPBP, CXCL9, TNFRSF14, TNFSF14, CXCL10, CXCL2, IL1R1, CXCR5, CCL21, CXCL11

Column: Table_1.xlsx-Sup_Table_1-Unnamed_1
Caption: Click here for additional data file
Genes (151): IL25, IFNB1, CCR1, IL5, IL27, IFNA7, IL18R1, IL24, IL21, IL13, CXCR2, IL12A, CXCL10, IL23R, IL1RN, AXL, IFNA5, IL7, CCR3, TLR2, TNFSF15, TNFSF8, TLR1, CCRL2, IL18RAP, IL18, CXCL3, B2M, CCL19, IFNG, TLR3, CCL21, IFNAR1, IL1B, IL17RB, IL6R, IL15, IFNK, IL1R1, SIGIRR, IL12RB1, IL9, TNFSF4, CCL20, IL5RA, CCL8, IL4R, CXCR5, TNFSF14, TLR5, TNFSF10, PPIA, GUSB, IL3, IFNE, GAPDH, IL23A, CCL2, IL22RA2, IL17A, CX3CR1, IL22RA1, CCL7, IFNA2, IL10, IL12B, IFNA4, CXCL2, TLR7, IFNL2, IL19, TLR4, IFNA1, IL16, IL10RA, CCR2, PF4, TOLLIP, TNFSF11, IL10RB, TLR8, CD163, IL17C, CXCR4, IL21R, IL31RA, IL20, IL34, TNFRSF1A, IL3RA, IL13RA2, IFNA6, TNFRSF18, IL1R2, IL22, CCL1, IL9R, IL11RA, CCL11, CCR5, TNFRSF19, IL17D, IL1RAP, CCL17, IL12RB2, TLR6, CCR4, CXCL9, IL18BP, IL15RA, IL11, IL17F, IL1A, CCR9, IFNAR2, CXCR1, IL17B, IL32, IL1RAPL2, CCL5, IL27RA, IL37, CXCL5, IL33, TNFSF13, TBP, CCR8, IFNA16, TLR9, IL6, CCR6, CXCR6, TNFSF9, CXCR3, IFNGR1, IL7R, TLR10, CCL24, IL17RA, TNFRSF1B, CCR7, IL26, CX3CL1, IFNA8, IFNW1, IFNGR2, TNFRSF14, PGK1, CXCL11, CCL22, IL4

Column: Table_1.xlsx-Sup_table_2-Unnamed_0
Caption: Click here for additional data file
Genes (83): CCL4, TLR10, CCR2, TNFRSF18, FASLG, IL7, CCRL2, TNFRSF10B, LTA, IL5, TNFSF18, TNFRSF4, TNFSF13B, CCL8, IL31RA, CCR6, IL1R2, TNF, CCL1, CD40, IL23R, CCL3, IFNA4, CCL17, IL6, IL1B, CCL19, TNFRSF9, TLR5, FAS, CCL5, TLR8, IL16, IFNB1, IL33, IFNL1, TLR7, IL15RA, TLR3, CCL20, CX3CR1, AXL, IL1R1, CXCR2, CXCL3, IL1RN, IFNA7, CCL24, CXCL9, CXCL5, CCL21, IL18R1, IFNG, TNFSF9, CCR9, IL10RA, CCR4, IL32, IL7R, CCL7, CXCL12, IL24, CCL22, TNFRSF14, IL10, IL23A, TNFSF14, IFNAR1, IFNA16, IFNGR2, CXCL11, CXCR5, CCL2, IL34, CXCL8, TNFRSF11A, CXCL2, TNFRSF1B, IL15, TNFSF10, CCR7, CXCL10, TNFRSF12A

Column: Table_1.xlsx-Sup_table_3-Unnamed_0
Caption: Click here for additional data file
Genes (318): RPL15, CTC1, CDK12, CLCC1, ZNF280B, SLC38A7, H6PD, CPEB4, KPNA6, SF3B3, UBXN2A, ELOVL5, PFAS, LHFPL2, MRS2, SBNO1, RNF11, PPP1R12A, PEG10, PER2, FOXN3, RB1, ACTB, GAPDH, PANK3, STAG1, ETS1, XPO1, SLC25A32, UHRF1, DCTN5, MIER3, HOOK3, RASGRP3, TNPO3, BLTP3A, KDM5C, AMMECR1L, BRWD1, PMAIP1, RAB1A, TMCO1, ASXL2, ARID3A, CTNND1, PLXND1, SCD, SMAD4, ESD, SOX4, SMCHD1, AVL9, SH3PXD2A, NR2F6, TXNDC5, GLUL, ERLIN1, GXYLT2, SOD2, BCL7B, PPP1R2, CCND1, PABPC1, PPP1R11, PSAP, PGPEP1, PAWR, ERBB4, CYP1B1, MED29, MIB1, ABI2, SIX4, RUNX1, HNRNPF, SLC38A2, MYLIP, GSR, FOXO3, PLAGL2, TASOR, ABHD17C, ALKBH4, SFRP1, KMT2A, GATA6, TMT1A, EIF1AX, ARL5C, ABCC1, SESN2, UBA1, SRCAP, ZFX, RRM2, SP1, MARCHF6, XPO5, CERK, TMED5, WEE1, PPP1R15B, CDKN1A, THBS1, TRUB2, ZNF793, PLSCR1, ARPP19, HOXA10, TMPPE, MARCKSL1, PIK3C2B, UGDH, TRIM23, FXR1, CSRNP3, OLFML2A, FAM217B, GNPNAT1, SON, LIFR, ZNF260, ZNF384, RPS15A, STMN1, FEM1B, SERPINH1, SOCS3, PTPRF, TWSG1, SF3A1, UBE2G1, CCN1, PGM3, NLRC5, SERPINE1, LCOR, MRPS14, BNIP3, ZNF557, ANKRD28, FOXO1, PPP3CB, XIAP, SOX11, IKZF2, LDLR, HACD3, MYLK, STX16, HNRNPA1, SF1, BAZ2A, TBC1D10B, PARD6B, YWHAZ, PICALM, N4BP2, ZNF749, CSNK1G3, STAU1, MRE11, SMAD1, TXNIP, MYC, SRPX2, ALG9, TMEM101, VMP1, DDAH1, BDNF, WNK1, RPLP0, MAP1B, RRP7A, ZBTB8B, NDUFB5, KREMEN1, TP53INP1, ARF6, LPCAT1, LRRFIP1, CD226, LSM14A, DCTN4, FBXL20, KDELR1, NRBP1, LCLAT1, FSCN1, GRINA, SFXN1, USP37, MRO, SMN1, MAP3K3, GNL3L, PDCD10, SEC61A2, NEURL1B, CBS, PKM, TNFRSF13C, VAV3, FYCO1, SHCBP1, CCNB1, KLHL15, ILRUN, UBN2, TSPAN6, ARID1A, SERPINC1, ENTPD5, TFDP2, EEF1A1, RREB1, MTPN, CREG1, TMEM59, ZFP1, SETD3, KPNA1, GCSAM, KLHDC3, NF1, RCC1, OTUD4, TRIM28, B4GALT5, GNAI2, SLC7A5, SLC26A2, TSPYL1, KPNB1, RRP36, ACTG1, SETD1B, TRAF6, VGLL4, ZNF460, DYNC1H1, SEMA6A, ZNF117, ZWINT, KCTD15, AGO2, ACSL4, YIPF4, HIF1A, NDUFV3, RGS6, IREB2, TMED10, KBTBD6, CLSTN1, MAT2A, CYP20A1, EML4, RBM33, ATXN1, THBS2, NR1D2, EGFR, DCUN1D1, OSBPL8, FZD2, NHERF2, NOTCH1, RAC1, TFRC, UTP15, HSPA1B, SOCS1, JMY, DAZAP2, NPTX1, ICAM1, ZDHHC6, YWHAE, UBE2H, IBA57, EIF2S3, FZD6, HECTD1, CRK, GID4, SRSF1, TP53, PTAR1, TMEM109, SBF1, ATG12, GCN1, TMEM167A, E2F3, G3BP1, SIKE1, AP1G1, GTF2E2, ATP2A2, FOXN2, CCNA2, GIGYF1, ASB3, PRKAR1A, SKI, MAP1LC3B, GXYLT1, FANCF, BCL2L11, PRIM1, EP300, NUFIP2, GATAD2B, MAPK8, AGO1, NAP1L1

Column: Table_1.xlsx-Sup_table_3-Unnamed_2
Caption: Click here for additional data file
Genes (7): PGPEP1, WNK1, PGM3, VMP1, LIFR, PMAIP1, STAU1
